Paper: PMC7617236
Source: Rummagene, which extracts columns of genes from supplementary tables. Genes are given as human symbols even where the study used another organism, and not in the table's order.

Column: 41586_2024_8257_MOESM13_ESM.xlsx-Ext_Data_Fig_5o-Unnamed_0
Genes (8): ISG15, IFNB1, OAS2, IRF9, IFIH1, RIGI, STAT1, IRF7
